Paper: PMC4655943
Gene lists read by software from the paper's tables and supplementary files (Rummagene). Names were converted to human gene symbols, whatever the organism studied; row order is not kept.

Column: hiv-7-265.nxml--ID
Caption: circle layout algorithm, which identified hubs as nodes with a degree value of >55 (**Table 4**)  Top 15 hub nodes identified in PPI network for DEGs from samples of AIDS patients with and without HIVE-induced dementiaHSP90AA1FN1SUMO1TUBBHSP90AB1NEDD8FYNPRKDCCALM1ABL1MAPK14CSNK1EYBX1DDX3XRPA1
Genes (15): ABL1, CALM1, CSNK1E, DDX3X, FN1, FYN, HSP90AA1, HSP90AB1, MAPK14, NEDD8, PRKDC, RPA1, SUMO1, TUBB, YBX1
